Paper: PMC10658079
Gene lists read by software from the paper's tables and supplementary files (Rummagene). Names were converted to human gene symbols, whatever the organism studied; row order is not kept.

Column: 41598_2023_Article_46750.nxml--Gene_name
Caption: were differentially expressed between male and female research subjects (FDR < 0.01) (see Table **3**)  Differentially expressed proteins between males and females detected by LIMMA, FDR = 1%STRCP1HLA-DMBKRTAP1-4TRIM38MT1ACHRNA3HHLA1FZD7OR5F1PPP3CBREELD1ANKRD66AZGP1FGF4CD34APOHC4ADFFAETFBHSD17B1C3VWFVTNTTRRAB4ASERPING1RIPK2TMIGD3LRP4PRKAR2APTX3SP9IPO8KRTAP4-16CDS2CYP7B1IGLV8-61NDUFS1KNG1ALDH1L1SERPINC1SERPINF1HOXB2H1-4LRCH4KRT18CFHKRT1XPO1BCAT2MRC1
Genes (49): ETFB, LRCH4, HSD17B1, RAB4A, NDUFS1, PPP3CB, TMIGD3, BCAT2, HOXB2, MT1A, MRC1, XPO1, HHLA1, SERPING1, OR5F1, SERPINC1, KRT1, SP9, CYP7B1, ALDH1L1, APOH, FZD7, KRTAP1-4, RIPK2, C3, PTX3, TRIM38, CD34, CHRNA3, AZGP1, VWF, ANKRD66, VTN, PRKAR2A, CFH, HLA-DMB, SERPINF1, H1-4, REELD1, KRTAP4-16, KNG1, FGF4, LRP4, TTR, KRT18, CDS2, C4A, DFFA, IPO8
